Paper: PMC8204105
Gene lists read by software from the paper's tables and supplementary files (Rummagene). Names were converted to human gene symbols, whatever the organism studied; row order is not kept.

Column: Table_2.xlsx-All_proteins_and_GO_terms-Gene_name
Caption: followed by translational initiation, and cotranslational protein targeting to membrane ( Figure 5B and **Supplementary Table 2**)  Gene Ontology_Biological Process (GO_BP) enrichment. Sheet 1: GO_BP enrichment of identified proteins; Sheet 2: Individual identified proteins and their GO_BP terms  Click here for additional data file
Genes (1548): NIFK, PPP1CA, OAT, RPRD1A, TRIM25, CORO1B, GBE1, COPS8, NEDD8, PPM1G, ABHD14A-ACY1, BCAP31, AGFG1, TUBB6, YBX3, RPP30, SLK, TBCA, MYL12A, LOC102724594, PDCD6IP, HSPH1, RAC1, RPS25, NRDC, RPL13A, NUP37, PSMF1, GPHN, ENOPH1, CWC27, ARHGEF1, IDE, VRK1, RALA, RHOG, HMGB2, KIF5B, PRPF19, DSP, PDLIM1, EWSR1, FH, SAFB2, NRBP1, POLR1C, TIPRL, COPS2, WDR1, TBCB, PRPF40A, MAPRE1, SRSF7, ARFIP1, ADIRF, SHMT2, AKR1C1, ARHGDIB, ARHGEF2, HINT1, ARF1, POLR2H, SEPTIN7, TJP2, CAST, GOT1, DDX19B, IPO5, H1-0, GMDS, NME1-NME2, GIPC1, YWHAE, ECPAS, VAT1, SNX1, SNX3, PES1, RPL14, AIMP1, ATXN10, EFTUD2, RAB8B, PFDN5, PAFAH1B2, SUB1, GNB1, RAB6B, GSTO1, NUTF2, MAGOHB, RPL36, ABI2, DNM2, EIF3L, KPNA1, ATXN2L, SEC13, AKR1B10, DDX42, TPM4, SUPT5H, ARPC4, SMNDC1, HPCA, DNAJA2, EML4, GIGYF2, NUDT5, SHTN1, LASP1, PSMD10, SF3A2, PRPS2, SF3B4, UCHL5, FDFT1, ALDH1A3, ARPC3, MAT2B, EZR, PSMD11, METAP2, CAPG, HNRNPH1, MAPK1, STAT1, FBXO22, BAG3, PPP2CA, ADSL, GEMIN5, ATP6V1G1, RPL15, PPP2R2D, SEPTIN11, CLIC1, GMFB, ALDOC, HSD17B7, EIF2S3, CLNS1A, PPP2R2A, ARPC2, RPS7, S100A14, SAE1, ESRP1, MYL6, LOC102724334, RBM8A, TMOD3, EIF6, PPP6C, CNDP2, CSNK2A1, ARPP19, UBA52, PA2G4, U2AF1L4, FAR1, HNRNPA2B1, NSDHL, H2BC14, SNRNP70, RAB1B, ASAH1, TPD52L2, CALM1, UPF1, ATP6V1F, SSRP1, HNRNPH3, HNRNPA3, IPO4, XPO1, VCL, NT5C2, BRIX1, HNRNPA0, HSBP1, CTNND1, SNRPN, AHSA1, PFAS, EIF4H, H3-7, WARS1, SLTM, BOP1, CREG1, PCBD1, CARM1, COPB1, EEF1B2, ACTN1, HAT1, RPL27, GMPS, LRRC47, SNX6, RPL5, PSMC2, U2AF1, CCT4, NAP1L1, NAA10, PFDN6, ANXA3, NAMPT, SRI, ACTN4, PAK2, ABCF2, DR1, BAG6, UBE2M, PSMD5, HDAC2, HNRNPD, SSB, PKMYT1, TMF1, NIBAN2, EIF4EBP1, LXN, PDIA4, MDH1, DIAPH1, PPP3CB, RPS12, LSS, CLINT1, ELOB, PSMD9, EIF4E, RRBP1, PSMD6, COMT, USP5, SNX5, RANBP2, EIF3H, MARCKS, KPNA6, SOD1, PHPT1, SERPINA3, PPIB, GMPPA, P4HA1, HDGFL2, UBA5, SLC7A5, LAP3, SERPINB5, CCNB1, SUMO1, UROD, GNG12, DCTPP1, SRP72, RPS17, ALDH9A1, UCHL3, KPNA2, PSMA4, DBN1, RNPEP, ISYNA1, DKC1, KRT6B, PAFAH1B1, PDCD4, MYL1, CCT5, MCM4, PSIP1, SCAMP3, RPS3A, DDX1, SMS, ETF1, SF3A1, OGT, PPP1R7, DTYMK, LMNB2, RPS10-NUDT3, ABCE1, CALM2, BCCIP, HEXA, ENSA, PRKAR2A, AKR1C3, ARPC5, GDI1, LPCAT4, LSM6, UBA1, RPS16, SQSTM1, TALDO1, WBP2, TXNDC5, DDX17, PARK7, CTNNA1, TUBB4B, SH3GLB2, RRM2, EIF5B, RAB5B, UBC, AHCY, CSNK1A1, HEXIM1, CAPN2, SF3B1, YARS1, PGP, BCLAF1, TNS3, GOLGA2, XPOT, PFKL, SNRNP200, CNPY2, RAD23A, RBM39, SHMT1, MAD2L1, G3BP2, RCC2, RPL24, SART1, AIMP2, PRP4K, ACYP1, FTSJ3, BLMH, VPS13C, AP3B1, TMPO, FUBP1, TRIP10, MSH2, ANXA5, ATP6V1B2, PRKCSH, PCYT2, EIF2B5, NQO1, ATP1A1, IPO7, UBXN4, THOP1, OXSR1, JUP, NUDT1, TPM1, MYH9, RPL22, DDX39B, MPST, ACP1, RPL19, RPL26, CAPZA2, RBM4, ADPRS, GGCT, RPL21, RTN3, SRSF2, TACSTD2, ACTL6A, WDR77, GPX1, SQLE, NPEPPS, TUBG1, PSMB5, GNPDA1, STMN1, GNB2, NCAPD2, DNAJB1, RPL6, PSMD8, PRPF6, HSP90B1, LAMP2, EIF4G2, KIFBP, SPC24, LRPAP1, IMPDH1, PSPH, CDC5L, LYPLA1, PSMB3, RAP1B, PTPA, RTN4, PTGES3, CARS1, SLC3A2, UAP1, RPS23, XRN2, PEPD, SFN, DIS3, MSH6, RBBP4, PSMB1, CKAP5, COPS7A, YWHAG, XRCC6, PPP4R2, AKR1A1, STRAP, PGK1, ZC3H15, H2BC17, RBM17, AKR1B1, MYG1, THOC3, CIAO2B, ILF3, GSS, SMC2, RPL35, RAB11B, HSPA1B, LSM2, AK2, NME1, PRMT5, MDH2, RPLP0, TXN, CTNNB1, APPL1, FASN, CTSC, CMPK1, PPIA, PPID, PBK, LSM5, GTF2I, VTA1, RPL13, PSMB2, GNAI3, ACLY, PPL, SRSF1, TXLNG, MAPK14, ASS1, SAFB, CALB2, DNAJC8, GCLC, CNN3, NUCLEOLIN, DNAJC7, PYM1, DDX46, UBA2, UBE2C, SRP54, RPS15A, LLPH, MYCBP, TAGLN2, PSMA1, CBR3, VCP, CSE1L, RPS3, TSN, UBA6, GDI2, GCN1, BANF1, LAD1, TCP1, SNX2, CDK1, TUBA4A, DDX24, DARS1, GLA, ECH1, EIF1, CFAP20, ARF4, PLA2G4A, PGM2, APRT, PSAP, IFT25, NUDT21, DDX19A, CSTB, DHX15, MCM3, UFD1, PSAT1, FARSA, NUP93, RBM4B, PSMD1, CLTC, PIN1, DDX5, BCAS2, MSN, EIF2S2, ACACA, CBR1, RRP15, SPTAN1, CLIC4, S100A10, RPL34, CTTN, SEC23B, DDX21, RUVBL1, EIF3B, UBQLN1, SBDS, MANF, COPS4, EIF2S1, CD2AP, CKS2, SNRPE, PFDN1, G6PD, HSPA4L, COPA, APEH, FKBP3, PPM1A, H2BC1, KPNA5, TOM1, RAB10, CD44, YWHAH, STARD10, TWF2, H2BC21, CUTA, SYNCRIP, EIF1AY, PDCD6, ITGA6, VIM, PRDX5, LDHB, SARNP, NAT10, H2AC1, RAB11A, PTER, HP1BP3, RPL36A-HNRNPH2, PKP3, PPP3R1, RPL30, DOHH, BAX, ABI1, ACTA2, ACTR2, CSNK2A2, S100A16, TIMM8B, HRAS, ABHD5, ATP1B3, GSTP1, ARHGAP1, CDC37, RPS6, PSMB7, NUDCD1, CACYBP, SCPEP1, CDC73, SEPTIN6, DPYSL2, ARPC5L, SERBP1, CALD1, PSMD7, KHSRP, HSPA1A, RPS4X, KYAT3, RAN, RRM1, GANAB, CAPS, CSTA, GNAO1, POLR2E, VAPA, RPL39, S100A9, HNRNPA1, PRDX3, PTGES3L-AARSD1, TPI1, ACSL1, TMT1A, GPAT3, HK2, LDHA, PSMB6, GRB2, CAND1, CBX5, KPNB1, PMVK, RBMX, ERP29, PNP, CA2, PNPO, EPRS1, PCYT1A, NANS, HSPA5, DAG1, PPT1, UBE2D2, XPO7, H1-10, IVNS1ABP, U2AF2, SRSF3, GNS, PSMC3, CRIP2, DYNLL1, S100A13, GOPC, TXNRD1, PEBP1, EEF1A1, PRPF31, PAICS, CORO1A, ENAH, MATR3, LMNA, PFDN2, UMPS, CAV1, NOP58, TPR, DSG2, GNAI1, PCBP1, EEF1G, NOLC1, SCRN1, FBL, PNN, HMGCS1, ESD, USP10, PPP1CB, RDH10, COASY, EDF1, NOB1, SERPINB1, ATP6V1H, DTD1, VPS26A, S100P, RAD23B, CCNB2, ANXA2, NUS1, ANKRD17, PRPSAP2, NCAPH, ACOT7, HNRNPAB, ACTC1, EFHD2, EIF3G, IDH1, RAB18, ZRANB2, RPL11, RPS8, TLN1, RPS19, LSM3, PDXK, SNW1, GRHPR, DCTN2, HNRNPM, LRRFIP1, CDH1, RAB12, RPL10, CTPS1, ANP32B, YTHDF2, CPOX, SRPK1, TRMT61A, ADRM1, HNRNPDL, ARL1, SEC23IP, UBQLN4, IL18, LGALS1, PYGL, GALE, ATP1B1, HUWE1, RPS27, ITPA, CCT6A, GNL3, ITGB4, ACIN1, COPG1, RAB7A, MAP2K2, PUF60, NOP16, PPP1R12A, CAVIN1, DNAJA1, ABCF1, ATG3, MCM7, COPS5, LPCAT1, PRMT1, RPL8, PMM2, DCPH1, RHOA, NCBP1, TUBA1B, TPT1, EEF1E1, RNH1, MYL3, RBM14, CFL1, SPTBN1, PEDS1-UBE2V1, CAD, ARHGDIA, VASP, PFKP, DDAH1, ETFA, ALG5, GAPDH, ATP6V1E1, CCT2, GNAI2, NACA, RRM2B, ATIC, PSMD2, S100A6, GPS1, UCK2, CPNE3, CSNK2A3, SF3A3, DDX6, NOP56, DDX39A, SERPINH1, RPS18, CUL1, SET, NDRG1, VARS1, PLS1, AACS, DDX54, YWHAB, DDI2, GTPBP4, AHNAK, MAP2K1, NAA15, DFFA, SKIC8, NDRG3, BLVRA, DHRS1, TARDBP, XPNPEP1, STAT3, H2AZ2, SRP14, AAGAB, LDLR, SF1, PKM, H2BC26, MCM2, SNRPD2, KRAS, PPP2R1B, PAIP2, RPS21, RPS27L, XRCC5, ERP44, PSMA6, PALLD, GET3, RPS28, OSTF1, MTHFD1, PHLDA2, NOP2, DNAJC9, THRAP3, SNRPA, DYNLRB1, ANXA11, TRMT112, LARS1, VPS29, EHD1, PRKDC, CCDC124, HARS1, PREP, AP3S1, PARP1, MVP, HNRNPUL1, MRTO4, PAPSS2, PITPNB, H2BC9, CCAR2, PLIN3, EIF2AK2, YWHAQ, CCDC6, NONO, SND1, PXN, PFN1, PSPC1, CTSD, SETD3, TFG, MOB1A, DYNC1I2, DYNLRB2, SDCBP, AKR1C2, RCN1, ACY1, UNC45A, GM2A, FTH1, PRPF8, MACROH2A1, CDV3, LGMN, FUBP3, PCMT1, SEPTIN9, NAA50, GLRX3, OTUB1, TXNDC12, PSMC1, RBBP7, MTPN, PTBP1, NUDCD2, SNRPG, MAT2A, NME2, RANBP3, RANGAP1, PSMA5, RPS20, KYNU, PPP1CC, DHX9, TPP2, DEK, PAWR, PPP1R8, ALYREF, DNM1L, KPNA3, CAMK2D, TXLNA, UBE2V1, CSDE1, CRK, TIMM13, DCPS, FKBP1C, HPRT1, LARP4, HSPD1, ERH, MRI1, HNRNPU, RPLP1, EEF1D, RHOC, MOB1B, ATP5F1A, MBNL1, PGM1, CASP8, PSMC5, GLOD4, LPCAT2, IGF2BP2, RPL10A, PDLIM5, ACTG2, H2BC13, ACSL3, UBE3A, COTL1, SCCPDH, RPLP2, RTRAF, USP14, H2BC18, CTSB, LTA4H, PGM3, H2BC12, ACTG1, CYB5R3, EIF3CL, ATP5F1B, CLTA, NSFL1C, ATP6V1A, PPP5C, EXOSC7, CKS1B, DCTN1, PRRC2C, HSPA9, UBLCP1, RPA3, SAR1A, SRSF5, HSD17B11, CPNE1, TARS1, DRG1, NUP50, SH3GLB1, STAM, PRDX2, PEA15, MAP2, TUBG2, SRP68, HTATIP2, AZGP1, UGDH, SRP9, CTSA, NIT2, EIF3I, ZC3HAV1, DPP3, PPP1R13L, ENY2, PRPF3, NARS1, TACC3, PAPSS1, RPL36A, HSPA4, DDT, PSMD13, EBNA1BP2, OGFR, RPL17, S100A11, PRPS1L1, AHNAK2, GLB1, ANKHD1, EPS8L2, UGP2, KDM3B, LRRC59, SNU13, ARL6IP4, CFL2, ANP32A, MYOF, DYNC1H1, RPL7, BLVRB, COPE, UBE2K, FLII, ABHD14B, CAT, USP15, UBR4, H2BC3, HSPA8, CTSZ, G3BP1, CIRBP, SGTA, AK1, ADH5, MARCKSL1, CMBL, LIPA, ADI1, HNRNPR, APIP, DSTN, PRDX4, NIF3L1, PCNP, PSMC6, KPNA4, ADK, NASP, ARFGAP1, RPL27A, CALR, SH3GL1, HNRNPC, NELFA, TUBB3, COPS3, LUC7L2, AKR7A2, AGR2, CORO1C, HEBP2, SUGT1, FAF2, PSMC4, FXR1, TIA1, DDB1, MBNL2, IARS1, TXNDC9, MCTS1, RPL28, PSMD3, PSME1, PACSIN2, MYDGF, HEXB, SRRM2, ITGB1, RPL38, GORASP2, HDLBP, CYCS, RPA2, MIF, ANP32E, FMC1-LUC7L2, FARSB, CHMP2B, SUPT16H, TKT, PRKAR1A, FKBP1A, EIF1AX, GSPT1, RSL1D1, DDX47, MKI67, SRSF10, MYL9, SRSF6, CBX3, H2BC11, HMGA1, EIF3E, EDC4, HILPDA, TXNL1, GFUS, PHAX, RPL3, RPS29, RPL35A, BZW1, PSMA2, SFPQ, RPA1, PPAT, RAC3, HMGB1, RPL29, S100A2, HNRNPK, LUC7L3, ACTR3, ILF2, ME1, FKBP5, CTBP2, RPS24, DHRS3, COPS6, RPSA, CBX1, TMSB10, CHORDC1, RPS10, RAB5C, CAPZA1, NENF, CLTB, PADI2, BTF3, PACSIN3, TRIM29, DBNL, EIF3K, FKBP15, ARPC4-TTLL3, SRSF4, SEC16A, EEF2, PLAA, ACO1, PEG10, CYP51A1, RAB14, RRS1, ACTA1, YBX1, CCT3, GFPT1, CLUH, PPP1R14B, SF3B2, UBE2I, RPL4, RTCB, ZNF207, DRG2, GTF2F1, RPS26, EIF4A1, IPO9, STK24, CDC42, NAE1, RACK1, NSUN2, PAF1, HNRNPF, TCOF1, SART3, SAP30BP, SNRPD3, PAFAH1B3, TRA2B, SORD, PISD, UBB, TUBB, TNPO1, RAB1A, PSMD4, SNAPIN, NUDC, PABPC4, PPME1, TPM3, PFN2, RPS2, HSPA14, SH3BGRL, DDX3X, PNPLA3, ANXA4, UBE2D3, PGD, RPL23A, TTLL12, H1-2, CARHSP1, RPS14, GPAT4, EPPK1, BYSL, RPL7A, PGAM1, HSPE1, PSMD14, AP1M2, MTREX, PSMA7, NAP1L4, PSMA3, ACTR1A, AASDHPPT, CAPN1, KRT18, PDIA6, NUDT15, H4C8, CWC15, SH3BGRL3, SNRPA1, SKP1, KHDRBS1, TMSB4X, P4HB, TPD52L1, FUS, CBFB, TIAL1, PSMD12, UTP14A, MTA2, YWHAZ, UFM1, RAB2A, H2AZ1, LIMA1, BPNT1, SRRM1, CCT7, SPART, RPL17-C18orf32, FEN1, AP1B1, HYOU1, RPL32, PPP2R1A, HSP90AB1, RELA, LMNB1, BSG, INF2, NUCKS1, ARFGAP2, NPM3, KARS1, OSBP, VBP1, UBAP2, IDI1, PGLS, HK1, EIF5A, RPF2, COPB2, SNRPD1, NUP43, RPRD1B, USP7, UBE2T, SRM, PRPF4, RPS5, RAP1GDS1, PSMB4, OLA1, TRIM28, IMPDH2, SNRPF, RSU1, NMD3, RARS1, RANBP1, EIF3F, REXO2, H2AX, FKBP4, PCNA, GK5, PSMB8, LIG1, SF3B3, CHP1, CTNNA2, HNRNPA1L2, FAM50A, HSPB1, DCD, DAZAP1, RBM25, GTF2F2, SAR1B, SNRPB, CALM3, IK, AP3D1, PML, PDAP1, FSCN1, IQGAP1, EPB41L2, CRABP2, AARSD1, STK25, PFDN4, OTUD6B, TYMS, TBL1XR1, EIF3J, PABPN1, PDXDC1, COPZ1, DHDDS, MCM6, EIF1B, NTMT1, RPL31, MAP4, PNPLA2, ST13, DBI, UBE2N, SUMO4, EIF2A, CAP1, DNPH1, ZPR1, EIF3C, CYB5A, RPS11, PRDX6, ZNRD2, SRSF9, LGALS3BP, EIF5, LGALS3, FLNB, UBE2G2, ANXA8, CAPZB, ERO1A, SRSF11, PDIA3, UBE2L3, FAU, PTMA, ARPC1B, RPN1, RPS15, THUMPD1, CAPNS1, PTBP3, H2BC15, RDX, ACBD3, RABGGTA, SRRT, PPP3CA, SEC24C, VDAC1, API5, NT5DC1, EIF4B, ELOC, PDE12, HSP90AA1, AUP1, CTNNBL1, TRMT6, GPX4, EXOSC4, SUMO3, SERPINB6, DPY30, H4C9, RPL18, RPS27A, SUMO2, CALML5, SMC4, KLC1, EIF4A3, STIP1, DHFR, RAB27A, EIF3A, EIF3M, POLR2B, TFRC, CRKL, ADSS2, GNE, USO1, AARS1, SH3KBP1, ELAVL1, PRPS1, UBAP2L, RPS9, CAPRIN1, RBX1, TWF1, TRIM16, PRDX1, CNOT12, NHERF1, RTF1, PPA1, PSME2, SEC31A, SLC12A2, ZYX, RBMXL1, RBM3, RPL26L1, PPP4C, ANXA7, NPM1, PRR11, ACSL4, DUT, MVD, PSME3, PPIH, RO60, NUMA1, TCERG1, PHGDH, RAB6A, STK26, OSBPL9, HGS, FABP5, RPL12, MCM5, FRG1, LPP, ARF3, PABPC1, ASNS, RPL23, PPP6R3, ATOX1, PLS3, PPIL1, PPP2CB, PCBP2, DHRSX, MYBBP1A, SPINT1, RPS13, FDPS, GLO1, RAB8A, RUVBL2, LARP1, GSR, TAF15, RNPS1, BUB3, ACSS2, DDX3Y, TPD52, PSMG1, HMBS, APEX1, CANX, STAU1, PIR, NAGK, C1QBP, CIAPIN1, ELMOD2, TUBB4A, CPSF6, EML2, RPL18A, EIF3D, IRF2BP2, PLEC, EIF4G1, LSM8, UBQLN2, VPS35, ALDH7A1, LEO1, POP1, DNASE2, ANXA1, ALDOA, TSR1, GART, TRIP6, PDCD5, TXNDC17, LYPLA2, PYGB, RPL9, UBXN1, LSM4, MCMBP, CCT8, PEX19, H2BC5, BID, ENO1, ARCN1, CHMP4B, UBA3, NPC2, TTC1, ISOC1

Column: fonc-11-576326.nxml--Gene
Caption: GO_BP terms in cell migration and signaling. Proteins with these criteria are listed in **Table 2**  Proteins in cell-cell adhesion are associated with breast cancer metastasisIQGAP1STK24S100PFSCN1GIPC1PFN1TACSTD2SDCBPRAB1ASLKCORO1BHSPA5MAPRE1RDXSTAT1
Genes (15): RAB1A, PFN1, GIPC1, RDX, MAPRE1, TACSTD2, STK24, STAT1, SLK, S100P, IQGAP1, FSCN1, CORO1B, HSPA5, SDCBP

Column: Table_1.xlsx-id_3_out_of_4-Gene_names
Caption: proteomic analysis of the isolated CLD fraction using LC-MS/MS. We identified 1534 proteins ( **Supplementary Table 1**)  LC-MS/MS results of all proteins identified  Click here for additional data file
Genes (1132): LPCAT4, CAPRIN1, LPCAT2, DDI2, LSM2, ANXA11, UBE2K, PRPSAP2, H3-7, GTPBP4, AK1, GEMIN5, RPF2, SMS, CSE1L, PSMD6, SF3A2, RPS3, MPST, NUDT21, EIF3L, CAPS, UBQLN4, SRSF10, FDPS, CSTB, CLIC4, DRG2, UBA2, NUDT1, PCNA, SF3B1, NDRG3, PSMC1, DDB1, POLR2E, MAPK1, CMPK1, STAT3, DBNL, S100P, UBA5, TJP2, CAST, RAD23A, RRBP1, RTRAF, PABPC1, EIF3D, ENAH, INF2, FKBP5, GNG12, HSD17B11, IRF2BP2, USP10, RPS20, EDC4, LSM4, ABHD5, BCAP31, FXR1, PACSIN3, IRGQ, EBNA1BP2, CSNK2A2, SYNCRIP, PHLDA2, CTSB, SLC12A2, GCLC, DHDDS, RPL10A, CRABP2, KRT18, PRPF8, CCDC6, DNAJC7, ARHGAP1, DNAJA1, U2AF2, KARS1, NCBP1, NOP58, DDX54, KHDRBS1, RAP1GDS1, DNASE2, NARS1, S100A10, G6PD, UBQLN1, LTA4H, PFDN4, TPM1, CWC27, ZNRD2, ZRANB2, ERH, CCT7, DDAH1, PSMD7, NSFL1C, CLTA, RPL8, UBQLN2, MDH2, SLTM, PSMD14, PYGL, PPT1, DDX17, SMNDC1, MVP, USP15, COPS5, GALE, SF3A3, EPS8L2, COPE, RPL15, NSDHL, UFM1, APEX1, VDAC1, ISYNA1, HMGB2, MANF, PDXDC1, ALYREF, ACTR3, ALDH7A1, TLN1, CUTA, SEC13, RPS16, TFRC, HEBP2, ARPC5L, VARS1, PSMC4, RPLP2, DDX6, HSP90AB1, USP7, CPNE1, TAF15, DNPH1, CORO1A, TWF2, EXOSC4, BTF3, IGF2BP2, BAX, ARFGAP1, NUDT15, ABCF1, DRG1, NOP56, PPME1, CTNNB1, RPL14, FAF2, LSM6, RPL29, MAP2K2, MAP2K1, BLVRA, ACTG1, DUT, CAPZA2, DDX1, ENO1, TMSB10, CPSF6, DNAJC8, TBCA, PAPSS2, POLR2H, CHMP4B, LRPAP1, PITPNB, RDX, LARS1, NAGK, EIF6, PTBP1, PAICS, PTGES3, GMDS, RPL13, TRIM28, PMM2, SNX2, DNAJB1, ELOB, MAT2B, OAT, FAM50A, HYOU1, MAPRE1, RPS29, SKP1, EPPK1, BTF3L4, S100A16, TMPO, ATP1B1, EIF3K, TRIM29, CBX3, EIF4E, AKR1B1, ELMOD2, COASY, FARSB, PDCD6, PDCD5, RTCB, FLII, ADK, PCYT2, EIF3G, UCK2, CAND1, CYB5A, NQO1, AKR1C2, PNN, EIF3M, RTN4, DHRS3, PGP, RAB27A, COPS4, SNAPIN, EIF4EBP1, CAMK2D, DIAPH1, RPA3, STAT1, ENOPH1, POLR2B, SNX6, TPD52, ASNS, AHNAK, CKS1B, ARF4, SCCPDH, ANXA3, CTSC, SRP14, GMPPA, PSMB7, CALU, NAP1L4, RPS27, DEK, GLA, TPR, AP3S1, PPP4R2, EIF2S2, CD2AP, PRKCSH, ELOC, IDI1, EIF4A1, CTBP2, THOC3, ITGA6, RAB7A, RPL22, ZYX, PPP1R8, ERP44, NUP93, GPX4, TACSTD2, CORO1C, CARS1, PCBP2, PFAS, LPP, RUVBL2, SET, PRP4K, CD44, TCERG1, SART3, ATP1A1, HSPA4L, PLIN3, PYM1, SAE1, SNRPD3, ACSL1, RPL31, ESD, PAFAH1B1, RSU1, APPL1, DYNC1I2, TTLL12, SUGT1, FAM120A, PFDN1, TXN, CCAR2, PDCD4, CIAO2B, CLIC1, UBAP2L, SLC3A2, DBI, TARS1, CAP1, CAD, DCPH1, ME1, SF1, PYGB, TRIM16, HP1BP3, RPL5, PLAA, HDAC2, PSMD12, GPHN, CNDP2, RPS6, AIMP1, APRT, CRKL, GART, EIF3E, NSUN2, RRM1, CTNNBL1, UGP2, CTNNA2, ZC3H18, G3BP2, RAB12, ACYP1, TMF1, PRMT5, RBM17, RPS21, RBBP7, S100A6, RDH10, NASP, FTSJ3, PCNP, PDLIM2, RCC2, GNPDA1, DARS1, POP1, MYH9, CIRBP, SNX1, GFUS, CCT3, PSMA5, LMNB1, SF3B3, FABP5, CNN3, SFN, STARD10, RPS4X, HMGA1, MYBBP1A, CYCS, CDC37, P4HB, SCAMP3, PGRMC1, NME1, P4HA1, SEC16A, VTA1, COPS8, SNRPD2, GPAT4, PLS1, HSPD1, PRRC1, ARFGAP2, UCHL5, RPS14, CCT4, SUPT5H, RBM14, SPTBN1, ARHGEF2, DDX21, SFPQ, TCP1, NOLC1, GLRX3, PRPF3, FDFT1, HILPDA, PNPLA3, STRAP, RPL38, XRN2, RPA1, ADSS2, COPS7A, ABCE1, RAB5B, LDHB, CANX, RUVBL1, GNL3, MVD, CBFB, NUTF2, NIFK, LRRC47, SLK, STAM, FKBP15, ADPRS, FSCN1, DPYSL2, FAU, PSMA3, SRSF9, PKP3, RPRD1B, MSH2, TUBB6, CARM1, GIPC1, CTPS1, BCLAF1, GOLGA2, EPRS1, CLUH, SPINT1, UMPS, KPNA1, YBX1, SERPINA3, EIF2AK2, SRI, MAD2L1, ATP6V1G1, MAP4, KPNA3, SAP30BP, UBE3A, PPIL1, ETFA, BUB3, DOHH, GLOD4, AK2, ADH5, ATP6V1E1, PFDN5, NUP37, SNX3, ATP6V1H, PPP5C, TMEM263, KPNA4, PSIP1, PRPF6, KRAS, NENF, SEC23B, RPL36, MIF, MBLAC2, ANP32B, MAPK14, UBE2I, FAR1, LUC7L2, CCT8, EIF2A, UTP14A, CNPY2, MKI67, TIPRL, CLNS1A, CALB2, ANXA7, PAIP2, COPZ1, CDC5L, THOP1, RPL23, TUBB3, LGALS3BP, PABPN1, PSMD5, CKAP5, PAF1, SRP54, TWF1, UAP1, APIP, COMT, DNM2, RAB5C, GM2A, PAK2, ILF2, UBLCP1, PFN1, RAB1A, RANBP2, PRPF4, LSM8, RACK1, AASDHPPT, SSB, COPS2, COTL1, LARP4, GDI1, GORASP2, S100A2, PPID, PFN2, EIF5B, DYNC1H1, IMPDH2, RBBP4, COPS3, KRT6B, PPP1R12A, AKR1B10, MCM5, CDV3, FRG1, HPRT1, XPO1, RPS15, ATP6V1F, COPA, XRCC5, SH3GL1, MYCBP, RELA, GET3, ANP32E, TXNRD1, PPP1R13L, EIF4B, CFL2, RPS18, PSMG1, POLR1C, PSMF1, CAV1, SGTA, OSTF1, ESRP1, CUL1, PCMT1, ARPC2, UGDH, PSPH, PPP1CC, YWHAH, SCPEP1, PFKP, UROD, AAGAB, LGALSL, ABCF2, RBX1, YWHAQ, CYB5R3, NUP43, BAG3, EML2, TMSB4X, RPS3A, LYPLA1, ALG5, GTF2F1, RSL1D1, HSPH1, DSG2, SNU13, PACSIN2, SPC24, NCAPD2, USP5, ATG3, ACTN1, CIAPIN1, RAB1B, TXNDC9, ACOT7, PGM2, HTATIP2, H1-10, BID, XPOT, PGM3, RPS23, HEXIM1, ACTR2, OGFR, LIG1, GRB2, SCRN1, VPS26A, CPNE3, PCBP1, PRR11, PPL, AZGP1, IPO7, LRRFIP1, PRDX3, EEF1D, ATXN10, PLS3, RPL32, PGLS, RPL34, NAA10, RPL10, JPT1, NUDCD1, DHX15, HSPBP1, FUS, PPP1R14B, TUBA4A, ACTN4, SHTN1, PEA15, RPS24, EIF3I, PSMA6, OXSR1, PSMC3, SEC24C, PLA2G4A, PISD, EXOSC7, LMNB2, PPP2R1B, IFT25, EDF1, ALDH9A1, NOL7, HINT1, PAPSS1, ANXA1, CDC73, PAFAH1B3, UBXN7, ISOC1, KIFBP, METAP2, TPM4, VBP1, COPB1, UBE2L3, NUDT5, CCT6A, TPT1, MCM6, ANXA8, RPS19, SNX5, PPM1A, ATXN2L, NONO, RPN1, SF3A1, RPS9, DAG1, NPM3, SYAP1, SMU1, PEX19, PSME1, RTF1, PKMYT1, PFKL, REXO2, EFHD2, GK5, PSMD10, HNRNPAB, CZIB, PALLD, LGMN, GSTP1, GSPT1, FBXO22, EIF5, ACTR1A, TSTD1, MAP2, MTA2, PSMD4, RALA, ARL1, SPART, CMBL, PPP2R1A, PSAP, BANF1, NOB1, ENY2, TIMM8B, PSMB3, PSAT1, JUP, FASN, SND1, WDR77, HUWE1, ANP32A, SEC23IP, SRRT, MYOF, SH3KBP1, EWSR1, PADI2, SUPT16H, HDGFL2, WBP2, CARHSP1, IPO4, UCHL3, RPA2, CAPN2, ZPR1, CHMP2B, BCCIP, HEXB, AP3B1, RBM3, PRPF19, NAP1L1, RNH1, DDX46, C1QBP, ARHGDIB, API5, HK1, AACS, SRM, RPS17, DTD1, AKR1C3, CLTB, ASAH1, PRKDC, RO60, RPL7, EIF5A, MCTS1, PSMB2, LMNA, YWHAG, TXLNG, LSM5, TPD52L2, PES1, ARPC1B, CLINT1, HEXA, CTSZ, TSR1, RPS28, ZC3H15, DNAJA2, EHD1, NAA50, IL18, GLB1, KYNU, RPL23A, SNRPA, PPP1R7, YWHAZ, RANBP1, RPL21, GPS1, DHRSX, LYAR, LDLR, TIMM13, S100A14, RAD23B, C1orf116, SLC7A5, ATP6V1A, RPL4, DKC1, EEF2, RTN3, UBXN4, VPS13C, NOP2, PXN, ITPA, RPL18A, PSMD13, CKS2, TOM1, ATOX1, FKBP4, GTF2I, BLMH, PSMD9, SERPINB6, MAT2A, RPL6, TACC3, S100A13, MYDGF, COPS6, LGALS1, MCM7, CALD1, ATP6V1B2, TALDO1, UBE2C, FUBP1, SSRP1, MCMBP, FKBP3, NUDCD2, DCD, PEG10, HSPA14, ADI1, GOPC, ITGB1, RCN2, PSMA2, AP1M2, PRPS2, PPP4C, HSBP1, SPTAN1, OSBPL9, SETD3, CTNNA1, RAB18, RPP30, PDIA6, FTH1, HMBS, MTREX, TAGLN2, PSMA4, SHMT1, UNC45A, RPL28, ACSL3, FH, RPS13, ILF3, PRRC2C, CSTA, CBX1, CALML5, PPP6C, CAPNS1, PSMD1, UBR4, SNRNP200, NUCLEOLIN, NAE1, FBL, PSME2, PSMB4, SMC4, ARPC5, OTUD6B, XPNPEP1, MARCKS, UBE2T, SERPINB5, LSM3, EIF2S1, SRPK1, EIF3F, PUF60, NUFIP2, RRP15, SF3B4, DHRS1, PPAT, SH3GLB1, PDE12, VAT1, SDCBP, RPL30, OGT, ARPC3, NRBP1, RPS11, PRPF40A, WARS1, NHERF1, USP14, PLPBP, NMD3, LRRC59, TRIM25, PGD, PPM1G, ENSA, VASP, HMGCS1, RNPEP, RPL19, STAU1, GNE, DHX9, LEO1, BOP1, PHAX, TBL1XR1, PPP1CA, PAWR, PDAP1, AP3D1, UPF1, HGS, GTF2F2, GBE1, THRAP3, HDLBP, PPIH, RPS12, LRATD2, PSMD3, ERO1A, TXNDC17, SH3GLB2, PIN1, RPL9, RPS8, TUBB4A, IPO9, CBR1, CAT, CFAP20, SBDS, TBCB, CAVIN1, CRK, SNRPF, PA2G4, RPS7, MYL6, RPL27, DCPS, PFDN2, RAP1B, AKR1C1, BCAS2, NT5DC1, CAPZA1, PRKAR2A, GPX1, NUS1, TUBA1B, PGM1, ABRACL, LASP1, DCTPP1, CAPN1, HAT1, PTER, NPM1, YARS1, MACROH2A1, TTC1, PABPC4, TXNDC12, SART1, CAPZB, RPL35A, SRRM1, APEH, SRP68, AGR2, SKIC8, COPB2, SRSF1, TXLNA, ALDOC, HMGB1, MTHFD1, HNRNPA0, OSBP, DNM1L, RAB10, RPS5, AHNAK2, CRIP2, EIF2B5, GRHPR, PSMC5, SNRPD1, LAMP2, RANGAP1, LIMA1, PRPF31, UBE2M, LIPA, YTHDF2, SERPINH1, FEN1, RAB14, AHCY, PSMD11, TSN, GDI2, PSMB5, KHSRP, LYPLA2, NRDC, RPS25, MRI1, MCM4, TYMS, TPP2, KPNB1, SNW1, PSMB1, TNPO1, S100A9, NPEPPS, CACYBP, SNRPA1, PREP, ADSL, GMFB, NCAPH, PARP1, TPD52L1, VRK1, RPL11, SEPTIN9, DDX42, RRS1, MARCKSL1, PTPA, RBM25, CNOT12, XRCC6, ACBD3, H1-0, EEF1G, ITGB4, PIR, LSS, CLTC, CHORDC1, TRMT6, PRDX1, KPNA2, DTYMK, PSMA7, DFFA, RARS1, SRSF7, SNRPE, IDE, DDX24, RABGGTA, ECH1, XPO7, ANKRD22, NAT10, DBN1, ACP1, PMVK, H1-2, GFPT1, ELAVL1, MCM2, TPRG1L, ATP1B3, CYP51A1, RANBP3, AHSA1, NOP16, LARP1, NT5C2, TMT1A, VAPA, RPS27L, CPOX, PSMC2, AARS1, ETF1, STMN1, RPL18, SERBP1, NPC2, SUMO1, CDH1, AP1B1, CREG1, ARFIP1, RPLP1, GMPS, BYSL, TCOF1, PEPD, ZC3HAV1, LXN, HNRNPH1, PSMB6, PSPC1, RAN, EPB41L2
